Paper: PMC9213887 (part 2 of 4)
Source: Rummagene, which extracts columns of genes from supplementary tables. Genes are given as human symbols even where the study used another organism, and not in the table's order.

Column: Table2.XLSX-DESEq2_output_OPM2-hgnc_symbol; Table2.XLSX-Overview-OPM2
Caption: Click here for additional data file
Genes (1677): AAGAB, ABCA3, ABCA7, ABCB10, ABCB6, ABCD1, ABCD2, ABHD11, ABHD14B, ABHD15, ABI2, ABITRAM, ABR, ACAD9, ACADVL, ACAP3, ACBD3, ACBD4, ACBD7, ACER2, ACP2, ACSS1, ACTN1, ACTR1B, ACTR8, ACYP1, ADA2, ADAM15, ADAM22, ADAMTS4, ADARB1, ADCK5, ADCY1, ADCY3, ADCY6, ADD2, ADGRA2, ADGRA3, ADGRE2, ADGRL1, ADORA2B, AFDN, AGA, AGBL5, AHDC1, AHR, AIMP2, AIP, AK3, AKAP8L, AKR1A1, AKT1, AKT3, ALCAM, ALDH16A1, ALG1, ALG3, AMER1, AMH, AMOT, AMPD1, ANAPC7, ANG, ANGEL1, ANGEL2, ANKDD1B, ANKIB1, ANKRD11, ANKRD12, ANKRD13B, ANKRD52, ANTXR1, ANXA7, AP3M1, AP3M2, AP5B1, APEX2, APLF, APLN, APOL2, AR, ARFGAP1, ARFGAP3, ARGLU1, ARHGAP10, ARHGAP11A, ARHGAP29, ARHGAP32, ARHGAP4, ARHGAP9, ARHGDIA, ARHGEF18, ARID5B, ARL17A, ARL3, ARL6IP5, ARLN, ARMCX5, ARRDC3, ARRDC4, ARSA, ASAP2, ASB13, ASB16, ASB2, ASIC1, ASL, ASPM, ASPNAT, ASRGL1, ASXL1, ATAD3A, ATF6B, ATG12, ATG2A, ATM, ATP11A, ATP13A2, ATP1A3, ATP2A3, ATP2B1, ATP5F1C, ATP5F1D, ATP6AP2, ATP6V0A1, ATP6V1C2, ATP6V1G1, ATP6V1H, ATP8A1, ATP8B2, ATP8B3, ATR, AURKAIP1, AURKB, AVIL, AVL9, B3GAT3, B3GLCT, B3GNT4, B4GALNT1, B9D1, BAHD1, BANF1, BASP1, BBS1, BCAS2, BCL11A, BCL2L2-PABPN1, BCL6, BCORL1, BDH1, BKGD, BLM, BLOC1S3, BLTP1, BLTP2, BLTP3A, BLZF1, BMP6, BMP8B, BNIP1, BOP1, BORCS8, BRF1, BRI3BP, BRIP1, BRMS1L, BROX, BTF3L4, BTG1, BUD31, C11orf71, C14orf132, C17orf58, C18orf54, C19orf53, C1RL, C1orf116, C1orf122, C1orf216, C1orf52, C20orf204, C21orf58, C2CD5, C2orf68, C2orf69, C4orf50, C5orf15, C5orf22, C9orf72, CABIN1, CABLES1, CACFD1, CAD, CAMK1, CAMK2G, CAMTA1, CAND2, CANX, CAPN10, CAT, CBLL1, CBLN1, CBX2, CC2D1B, CCDC122, CCDC136, CCDC138, CCDC159, CCDC34, CCDC57, CCDC69, CCDC7, CCDC71, CCNB1IP1, CCNE2, CCT4, CD151, CD320, CD38, CDC25B, CDC7, CDK10, CDK11B, CDK5RAP1, CDK5RAP2, CDK7, CDKN1A, CDKN2B, CDR2L, CDT1, CEACAM1, CEBPZ, CELSR2, CELSR3, CENPI, CENPO, CENPT, CEP170B, CEP192, CEP250, CEP70, CEP72, CEP78, CERCAM, CFAP157, CFAP410, CFAP68, CFP, CGGBP1, CGN, CHAC2, CHD1L, CHKB, CHMP6, CHORDC1, CHST11, CHTF18, CIAO1, CIRSR, CIT, CLASP2, CLCF1, CLCN2, CLCN7, CLEC2B, CLEC2L, CLEC7A, CLN5, CLSPN, CLSTN1, CLSTN3, CLTC, CLUH, CLYBL, CMC1, CMIP, CMTM4, CMTM7, CNKSR2, CNOT10, CNPY4, CNTD1, CNTRL, COA4, COA5, COG4, COL4A4, COMMD1, COMMD10, COMMD2, COMMD4, COMTD1, COPS2, COPS6, COPS8, COQ9, CORO1A, CORO1C, CORO7-PAM16, COX10, COX20, CPAP, CPEB3, CPEB4, CPSF1, CPSF3, CPT1A, CR2, CRACR2B, CREBRF, CREBZF, CRK, CRNKL1, CRYL1, CSGALNACT2, CSKMT, CSNK1G2, CSNK2A1, CTBP2, CTC1, CTIF, CTNNAL1, CTNND1, CTNS, CTSK, CUL7, CUL9, CXADR, CXCR4, CXXC5, CXorf38, CYB561A3, CYB5R5, CYREN, D2HGDH, DAAM1, DAB2IP, DAZAP1, DAZAP2, DBF4, DBN1, DBNDD1, DBNDD2, DCAF11, DCAF16, DCAF4L1, DCAF6, DCAF8, DCPH1, DDI2, DDIT3, DDR2, DDX11, DDX17, DDX39A, DDX46, DDX56, DEAF1, DEGS1, DEMA1, DENND1B, DENND2D, DENND4B, DENND4C, DEPDC5, DERL1, DERL2, DESI1, DFFA, DGCR2, DGCR8, DGKZ, DGUOK, DHRS1, DHRSX, DHX34, DHX38, DHX9, DIRAS1, DKC1, DLST, DMAC1, DMAC2, DMAC2L, DMXL2, DNAJB9, DNAJC3, DNASE1L1, DNLZ, DNTTIP2, DOCK9, DOK5, DONSON, DOT1L, DPH6, DPM3, DPY19L3, DRG1, DTL, DTNA, DTX4, DTYMK, DUS1L, DUSP22, DUSP3, DUSP5, DUSP8, DVL1, DVL2, DYNLT2, E2F7, E2F8, EBF2, ECSIT, EDA, EEF1A1, EEF2K, EEF2KMT, EEFSEC, EFCAB10, EFNA4, EGLN2, EHMT2, EIF2AK2, EIF2D, EIF2S3, EIF3D, EIF3F, EIF3I, EIF3M, EIF4B, EIF4E, ELAC2, ELL2, ELOVL1, EMB, EMC2, EMC6, EML3, EML6, ENAH, ENO3, ENOX2, ENSA, EP400, EPB41L1, EPB41L2, EPB41L3, EPC2, EPHA6, EPOR, ERCC4, ERH, ERMP1, ERP44, ESCO1, ESPL1, ESYT2, ETHE1, ETV3, ETV5, ETV6, EXOC4, EXOC6B, EXOC7, EXOG, EZH2, F11R, FAAP100, FAAP24, FADS1, FADS3, FAF2, FAHD2A, FAHD2B, FAM111A, FAM124A, FAM149A, FAM161A, FAM171A1, FAM20C, FAM216A, FAM219A, FAM53C, FAM76B, FAM78A, FAM78B, FAM81A, FAM86B1, FAM89A, FANCA, FANCL, FARP1, FARSA, FASN, FBF1, FBXL6, FBXO10, FBXO3, FBXW5, FCSK, FDXR, FERRY3, FGFBP3, FGFR1, FGFR3, FGFR4, FGFRL1, FHIP2B, FICD, FILIP1, FJX1, FKBP3, FLII, FLNA, FMNL3, FN1, FNDC3B, FOXD2, FOXM1, FOXO6, FOXRED1, FPGS, FPGT, FRRS1, FRYL, FSD1L, FUBP1, FUCA1, FUOM, FZD3, FZD5, FZR1, GAA, GABARAP, GABPB1, GABRA3, GABRB2, GALK1, GALNS, GALNT7, GAMT, GAS1, GAS6, GBA1, GBA2, GCAT, GCN1, GDF11, GFUS, GGCX, GINS1, GINS4, GJC2, GK, GLIPR2, GLMN, GLS, GLYR1, GMEB1, GNB5, GNG4, GOLGA5, GOLPH3L, GON7, GORAB, GOSR1, GOSR2, GOT1, GPAA1, GPKOW, GPLD1, GPR155, GPR157, GPSM1, GRAMD1A, GRIK4, GRIN2B, GSTA4, GSTM1, GTF2H3, GTF3C2, GTPBP3, GTPBP8, GYPE, GYS1, H1-10, H6PD, HACL2, HAGH, HARS2, HAUS4, HAUS5, HBB, HBD, HDDC3, HDHD2, HEBP1, HECTD2, HECW1, HEMK1, HERC2, HERC3, HERC4, HFE, HGSNAT, HIBADH, HID1, HIF1A, HIF1AN, HJURP, HLA-A, HLA-B, HLA-C, HLA-F, HMGCL, HMMR, HOMEZ, HP1BP3, HPCAL1, HPS1, HS1BP3, HSD17B8, HSF1, HSPA12A, HSPA13, HSPA14, HSPA6, HTATIP2, HTT, HUWE1, HYCC2, IBTK, ICMT, ID1, ID2, IFT122, IFT140, IGBP1, IGSF11, IGSF3, IKBKB, IKBKE, IL16, IL17RB, IL1RAP, ILDR2, ILRUN, IMPA2, INF2, ING3, ING4, INKA2, INO80E, INPP4A, INTS1, INTS3, INTS4, IPO9, IQGAP2, IQGAP3, IQSEC3, IRAK1, IRF9, ISCU, ISG20, ISY1, ISYNA1, ITGA2, ITGA3, ITGA6, ITPRID2, JADE2, JAG2, JAKMIP1, JMJD4, JOSD2, JRK, JTB, JUN, JUND, KANSL2, KAT7, KATNB1, KBTBD3, KCNJ14, KCNS3, KCTD20, KCTD7, KDM1B, KDM5B, KDSR, KHDRBS3, KIAA0319L, KIAA1958, KIF20A, KIF23, KIF24, KIF3C, KIF9, KIFC1, KIFC2, KIFC3, KLHL23, KLHL24, KLHL6, KLRG1, KNTC1, KRABD3, KREMEN2, KRIT1, KRT80, LACC1, LAMC1, LAPTM4A, LARGE1, LARP7, LDHD, LDLRAD3, LEPR, LGALS1, LGI2, LHPP, LHX4, LIPA, LLGL1, LMF2, LMO7, LNPK, LONRF1, LPL, LPXN, LRFN3, LRP8, LRPAP1, LRRC1, LRRC14B, LRRC20, LRRC3, LRRC45, LRRC8C, LRRCC1, LRSAM1, LRWD1, LTBP4, LY6G5B, LYPLA2, LYRM2, LYRM7, LYSET, LYSMD4, LZTFL1, LZTR1, MACF1, MACO1, MAFG, MAGEA3, MAGEA6, MAGEF1, MAML3, MAN1A1, MAN2A1, MAN2B1, MAP3K10, MAP3K12, MAP3K13, MAPDA, MAPK11, MAPK12, MAPKAPK2, MAPKAPK3, MAPKBP1, MAVS, MB, MBD1, MBLAC2, MBTPS1, MCF2L, MCFD2, MCM4, MCMDC2, MECR, MED10, MED12, MED21, MED8, MEGF8, MEI4, METAP2, METTL18, METTL21A, METTL2B, METTL3, METTL8, MEX3A, MEX3B, MEX3D, MFAP1, MFGE8, MFHAS1, MFSD12, MGAT4A, MICAL1, MIF4GD, MINK1, MINPP1, MIPEP, MKRN2, MLC1, MMAB, MMD, MOB1A, MOB2, MOGS, MORF4L2, MPHOSPH6, MPI, MPP2, MPP7, MRFAP1, MRPL10, MRPL54, MRPS10, MRPS12, MRPS15, MRPS16, MRPS18A, MRPS25, MRS2, MRTFB, MSH5, MSRB1, MSRB2, MT1G, MTCL1, MTG1, MTHFR, MTMR9, MTR, MTURN, MUC13, MVB12A, MVD, MVP, MXD4, MXRA8, MYADML2, MYBL1, MYCN, MYO10, MYO18A, MYO6, MYORG, MZT1, NAA40, NAA60, NABP2, NACC2, NADK, NAGA, NAGLU, NAMPT, NAP1L2, NAV1, NAV3, NBEAL2, NCBP2AS2, NCKIPSD, NCS1, NDNF, NDOR1, NDST1, NDUFB11, NDUFB4, NDUFV2, NECAB3, NECTIN1, NEDD4L, NEIL3, NEK1, NEK3, NELL2, NEMP2, NES, NEU3, NEURL1, NEURL1B, NFKBIL1, NFS1, NFU1, NFYC, NHSL1, NIBAN2, NIFK, NINJ1, NISCH, NIT1, NLRC5, NLRX1, NME1-NME2, NME3, NMRK1, NOD1, NOG, NOL4L, NONO, NOP14, NOP56, NPL, NPLOC4, NR4A1, NR6A1, NRBP2, NRG3, NRIP2, NRSN2, NSD3, NSMF, NSUN6, NT5C, NT5M, NTAN1, NTHL1, NUDT12, NUDT21, NUDT8, NUMBL, NUP107, OAZ2, OBSCN, OGA, OGFOD3, OGFRL1, OIP5, OLA1, OR2W3, ORAI2, ORC1, ORMDL2, OSBPL1A, OSBPL2, OSBPL3, OSBPL7, OSTC, OTUD5, OTULINL, OXLD1, P2RX1, P2RX4, PABPC4, PACS2, PACSIN3, PAK1, PALD1, PALM2AKAP2, PAN2, PANK4, PAPSS1, PAQR4, PARK7, PARL, PARP10, PARP11, PARP2, PASK, PATL1, PCBP3, PCBP4, PCDH18, PCED1A, PCK2, PCMTD2, PCNA, PCNX3, PCSK6, PCYOX1L, PCYT2, PDCD2, PDCD2L, PDF, PDGFC, PDGFD, PDHA1, PDIA2, PDK3, PDLIM7, PEAK1, PECAM1, PEDS1-UBE2V1, PELI3, PER2, PES1, PEX1, PEX10, PEX26, PEX39, PFKFB4, PFKL, PFKM, PGAP2, PGGHG, PGPEP1, PHF1, PHF13, PHF20L1, PHF7, PHKA2, PHKB, PHKG2, PHYKPL, PIEZO1, PIF1, PIGF, PIGH, PIGN, PIGP, PIGQ, PIGV, PIH1D1, PIK3C3, PIK3R2, PILRB, PIM1, PITPNA, PITPNM1, PKD1, PKD2, PKP4, PLA2G12A, PLAG1, PLCB3, PLCD1, PLCD3, PLCG1, PLCXD1, PLD2, PLD3, PLD4, PLEC, PLEKHG2, PLEKHG4B, PLEKHH1, PLEKHM2, PLEKHO2, PLK4, PLOD1, PLOD3, PLP2, PLPP5, PLXNA1, PLXNB2, PMPCA, PNISR, PNKP, PNO1, PNPLA2, PNPO, POC1A, PODXL, POLA1, POLD1, POLD3, POLDIP3, POLK, POLN, POLQ, POLR2C, POLR2H, POLR2J3, POLR3E, POMGNT1, POMT2, POP5, POR, POU3F2, POU3F3, POU6F1, PPARA, PPARGC1A, PPFIA3, PPID, PPIL2, PPIL3, PPIP5K1, PPM1L, PPP1R11, PPP1R13B, PPP1R7, PPP2CB, PPP2R2A, PPP2R5B, PPP4R1, PPP6C, PPP6R2, PRDM1, PRELID1, PREPL, PRICKLE3, PRKAB2, PRKDC, PRMT2IP, PRMT9, PRP4K, PRPF19, PRPF3, PRPF38B, PRPF39, PRPF4, PRPSAP1, PRR15, PRR7, PSD4, PSKH1, PSMA6, PSMB8, PSMC2, PSMC3IP, PSMD9, PSME3IP1, PTAFR, PTDSS2, PTGR3, PTMS, PTP4A1, PTP4A3, PTPDC1, PTPRF, PUS7, PWWP2B, PXMP2, PYCR3, PYURF, QDPR, QSOX1, QTRT1, R3HDM4, RAB10, RAB11B, RAB11FIP3, RAB26, RAB30, RAB38, RAB43, RABAC1, RABL2A, RABL2B, RABL3, RAD18, RAE1, RAI1, RAI14, RALGPS2, RAMAC, RAP2B, RAPGEFL1, RASAL3, RASSF4, RAVER2, RBBP7, RBFA, RBFOX2, RBM18, RCBTB1, RCC2, RCCD1, RCN2, RCSD1, REEP4, RERG, RETSAT, RFLNB, RFNG, RFX5, RGL1, RGL2, RGS12, RGS17, RGS5, RHBDD2, RHEX, RIMS3, RIN2, RINT1, RIOK1, RIPK1, RMP64, RNASEH2C, RNF123, RNF126, RNF157, RNF166, RNF213, RNF216, RNFT2, RNPEPL1, ROR1, RPAP1, RPE, RPL31, RPL4, RPL5, RPLP1, RPP40, RPS19, RPS6KA2, RPS6KA5, RPS6KB1, RPS6KL1, RPSA, RPUSD4, RRAGB, RRAS, RRM2, RRN3, RRP7A, RSL1D1, RTEL1, RTF2, RTL10, RTN4RL2, RTTN, RWDD2B, RXRA, S100A11, S100PBP, SAAL1, SACS, SAMD10, SAMD12, SAMD9, SAPCD2, SARNP, SATB2, SBK1, SCAF11, SCAND1, SCARB1, SCARB2, SCN5A, SCRN1, SDC2, SDHD, SDK1, SDSL, SECISBP2, SEL1L, SELL, SEMA3G, SEMA6C, SENP8, SEPHS1, SERPINE2, SERPINH1, SERPINI1, SESN1, SESN3, SESTD1, SETD4, SF3B1, SF3B2, SH2D2A, SH2D3C, SH3PXD2B, SH3TC1, SH3YL1, SHISAL1, SHKBP1, SHMT1, SHPRH, SHROOM3, SIDT2, SIN3B, SIPA1L1, SKA1, SKAP2, SKIC2, SKIL, SKP2, SLC12A4, SLC12A9, SLC15A4, SLC16A10, SLC16A13, SLC16A6, SLC19A1, SLC20A1, SLC25A1, SLC25A14, SLC25A28, SLC25A39, SLC25A40, SLC25A43, SLC25A45, SLC27A1, SLC29A1, SLC29A2, SLC30A1, SLC33A2, SLC35A2, SLC36A4, SLC37A2, SLC37A4, SLC38A10, SLC39A14, SLC41A1, SLC47A1, SLC48A1, SLC4A2, SLC4A7, SLC67A1, SLC6A6, SLC6A9, SLC8A1, SLC9A3, SLC9D1, SLCO5A1, SLIT1, SLITRK5, SLU7, SMARCC2, SMARCE1, SMIM26, SMIM30, SMN1, SMNDC1, SMPD1, SMYD2, SNAP23, SNRNP200, SNRPB, SNRPB2, SNRPN, SNTA1, SNW1, SNX24, SNX27, SNX33, SORD, SOX12, SPAG7, SPATA13, SPATA20, SPATA31H1, SPC25, SPECC1L, SPICE1, SPIRE1, SPPL2B, SPRY1, SPTLC1, SPTLC2, SRA1, SRGN, SRPK1, SRPRB, SS18L1, SSU72, ST3GAL2, ST6GAL1, ST8SIA2, STARD4, STAT5B, STAT6, STIMATE-MUSTN1, STING1, STK10, STK33, STK36, STK4, STRN, STUB1, STX16, STX18, STXBP5, SUGT1, SUMF2, SUV39H2, SYF2, SYMPK, SYNE2, SYNM, SYS1, SYT1, SYT11, SYVN1, TADA3, TAF1, TAF12, TAF15, TAF6, TAFA2, TALDO1, TARBP1, TARDBP, TATDN1, TATDN3, TBC1D16, TBC1D24, TBC1D9B, TBCK, TBKBP1, TCAP, TCF19, TCFL5, TCIRG1, TCN2, TCOF1, TDRKH, TEAD3, TECPR2, TELO2, TENT4B, TERF2, TESK2, TET1, TEX19, TFRC, TGFB1, THBS3, THEM4, THOC6, THRA, THTPA, THUMPD1, TIA1, TIGD1, TIMELESS, TIMM17A, TIMP1, TINCR, TIPARP, TIPE1, TLCD3A, TLE2, TLE4, TLNRD1, TLR7, TLR9, TMC8, TMCC2, TMCO1, TMED10, TMEM126A, TMEM129, TMEM143, TMEM150A, TMEM161B, TMEM167B, TMEM168, TMEM177, TMEM181, TMEM184B, TMEM184C, TMEM198, TMEM201, TMEM205, TMEM208, TMEM209, TMEM218, TMEM230, TMEM242, TMEM250, TMEM254, TMEM256, TMEM268, TMEM37, TMEM43, TMEM47, TMEM53, TMEM59, TMEM63A, TMEM63C, TMEM86A, TMEM87A, TMEM8B, TMEM94, TMTC3, TMTC4, TNFRSF17, TNFRSF1B, TNK2, TOMM40, TOMM40L, TONSL, TOP2A, TOR1A, TOR1AIP1, TOR1AIP2, TP53INP1, TPCN2, TPGS1, TPGS2, TPM4, TPP1, TPP2, TPPP, TPX2, TRABD, TRADD, TRAF4, TRAF5, TRAPPC14, TRAPPC6B, TRERF1, TRIB2, TRIM11, TRIM13, TRIM14, TRIM24, TRIM25, TRIM4, TRIM52, TRIM58, TRIO, TRIOBP, TRIP11, TRMT1L, TRMT2B, TRPM4, TSC2, TSC22D3, TSEN54, TSHZ3, TSKU, TSN, TSPAN13, TSPAN17, TSSC4, TST, TSTD1, TSTD2, TTC21B, TTC3, TTC38, TTC7A, TTF2, TTYH2, TTYH3, TUBB2A, TUBB4A, TUBGCP6, TUFM, TUG1, TWF1, TXLNA, TYK2, TYMS, TYRO3, UACA, UBA1, UBE2E1, UBE2QL1, UBE2V1, UBE2W, UBXN4, UBXN8, UCHL1, UCP2, UFSP2, UGGT1, ULK3, UNC119B, UNC13C, UNK, UNKL, UPF3A, UQCC4, UQCR11, USP13, USP15, USP34, USP48, USP54, USPL1, UST, UTP14A, UTS2R, VAMP3, VARS2, VCL, VDR, VEGFB, VHL, VLDLR, VPS11, VPS13B, VPS13C, VPS13D, VPS25, VPS29, VPS33B, VPS45, VPS4A, VPS9D1, VRK1, WARS2, WASHC2C, WASL, WBP4, WDHD1, WDR11, WDR13, WDR31, WDR48, WDR59, WDR6, WDR62, WDR86, WDR90, WIPF2, WWC2, XAB2, XPC, XPNPEP3, XPO6, XRCC3, XRRA1, YAF2, YEATS2, YES1, YKT6, YPEL1, YY2, ZBED1, ZBED3, ZBTB25, ZBTB37, ZBTB42, ZC2HC1A, ZC3H7A, ZCCHC10, ZDHHC16, ZDHHC2, ZDHHC23, ZDHHC24, ZDHHC8, ZFC3H1, ZFPM1, ZFTA, ZGPAT, ZHX3, ZMYND19, ZNF136, ZNF202, ZNF219, ZNF263, ZNF273, ZNF280D, ZNF32, ZNF346, ZNF350, ZNF428, ZNF432, ZNF440, ZNF473, ZNF487, ZNF506, ZNF564, ZNF596, ZNF597, ZNF664, ZNF681, ZNF691, ZNF704, ZNF718, ZNF763, ZNF830, ZNF84, ZPR1, ZRANB2, ZRANB3, ZSCAN32, ZSCAN5A, ZSWIM3, ZSWIM7, ZSWIM8
